Paper: PMC12117157
Gene lists read by software from the paper's tables and supplementary files (Rummagene). Names were converted to human gene symbols, whatever the organism studied; row order is not kept.

Column: 41467_2025_60147_MOESM3_ESM.xlsx-Supplementary_Data_1-id
Genes (891): AAMP, AARS1, AARS2, AATF, ABCB10, ABCB7, ABCF1, ABHD11, ABHD8, ACAD9, ACTR2, ACTR5, ADGRE1, ADSL, AFG2A, AFG2B, AFG3L2, AIP, AIRIM, ALAD, AMBRA1, AMD1, ANG, ANKFY1, ANKRD11, ARGLU1, ARID3A, ARPC2, ARPC4, ASL, ASZ1, ATG12, ATG16L1, ATG5, ATP13A3, ATP1A1, ATP1B3, ATP2A2, ATP5F1A, ATP5F1B, ATP5F1C, ATP5F1D, ATP5F1E, ATP5ME, ATP5MG, ATP5PB, ATP5PD, ATP5PF, ATP6V0A4, ATPAF2, AURKAIP1, AZIN1, BANP, BAZ1B, BCCIP, BCS1L, BOC, BOD1L1, BOLA3, BOP1, BPGM, BRF1, BRIX1, BSG, BTG2, BUD31, BYSL, C1QBP, C2CD5, CADPS2, CALD1, CALN1, CAPRIN1, CARNMT1, CARS1, CARS2, CASC3, CASP14, CATSPERH, CBFA2T3, CBFB, CBLL1, CCAR1, CCDC152, CCDC22, CCDC47, CCDC90B, CCL16, CDC123, CDC42SE1, CDK13, CFAP20, CHCHD1, CHD1, CHERP, CHORDC1, CIAO1, CIAO2B, CIAO3, CKAP5, CLPP, CLTA, CLTC, CLUH, CMC4, COA3, COA5, COA6, COMMD2, COMMD3, COMMD8, COQ2, COQ3, COQ4, COQ5, COX10, COX11, COX15, COX16, COX17, COX18, COX19, COX20, COX4I1, COX5A, COX5B, COX6B1, COX6C, COX7C, COX8A, CPA2, CPOX, CPSF7, CRCP, CRLS1, CSTF1, CTDSPL2, CUL2, CYC1, CYCS, CYP3A4, DAD1, DAP3, DARS1, DARS2, DBR1, DCAF13, DCAF17, DDX10, DDX18, DDX24, DDX25, DDX27, DDX28, DDX51, DDX52, DDX54, DDX55, DDX59, DDX6, DENND11, DHDDS, DHODH, DHX30, DHX33, DLD, DMAC1, DMAC2, DNAJA3, DNAJC19, DNAJC2, DNAJC24, DNASE2, DNLZ, DNM2, DOT1L, DPH1, DPH2, DPH3, DPH5, DPH7, DPP3, DPPA3, DRG1, DUS4L, EARS2, ECSIT, EDC4, EEF1A1, EEF1G, EEF2, EFCAB12, EFL1, EIF1, EIF1AD, EIF1AX, EIF2B1, EIF2B2, EIF2B3, EIF2S1, EIF2S2, EIF3I, EIF3J, EIF4E, EIF4ENIF1, EIF4G2, EIF4H, EIF5, EIF5B, EIF6, ELAC2, ELAVL1, ELOF1, EMC1, EMC3, EMC4, EMC6, EPRS1, ERAL1, ERVW-1, EXOC1, EXOC2, EXOC3, EXOC4, EXOC5, FADS3, FAM162A, FAM174C, FAM181B, FAM204A, FARS2, FARSA, FARSB, FASTKD2, FASTKD5, FAU, FBL, FBXL5, FBXO24, FCF1, FDX1, FDX2, FDXR, FECH, FERMT3, FOXRED1, FTSJ3, FXN, FZD4, G3BP1, GADD45GIP1, GALNT17, GATAD2A, GATB, GFER, GFM1, GFM2, GIGYF1, GIN1, GJA8, GLRX5, GNG14, GPC2, GRPEL1, GRSF1, GRWD1, GTF3A, GTF3C1, GTF3C2, GTF3C3, GTF3C4, GTF3C5, GTPBP10, GTPBP4, GTPBP6, GTPBP8, GUK1, H2AC21, H3-7, HADHB, HARS1, HARS2, HCCS, HDAC3, HDDC2, HDLBP, HEXIM1, HGS, HIC2, HIGD2A, HMGCS2, HNRNPK, HNRNPUL2, HSCB, HSD17B10, HSF2, HSP90AB1, HSPA9, HUWE1, HYOU1, IARS1, IARS2, IBA57, ICAM1, ILF2, ILF3, IMP3, IMP4, IMPDH1, INO80, INO80C, INTS10, INTS12, INTS13, INTS14, INTS15, INTS5, ISCA1, ISCA2, ISCU, ISG20L2, IWS1, JARID2, JUNB, KARS1, KAT6A, KAT8, KATNA1, KCNN1, KCTD21, KDM5C, KEAP1, KHDC1, KHDC1L, KHDC4, KHSRP, KLC2, KMT2E, KRTAP5-1, KRTAP5-7, LAGE3, LAP3, LARS1, LARS2, LAS1L, LCE2D, LCE3D, LEO1, LETM1, LIAS, LIPT2, LMBRD1, LONP1, LRPPRC, LRRC15, LRRC8E, LSG1, LSM6, LTBP3, LTV1, LUC7L3, LYRM4, MAGEB2, MALSU1, MARS2, MBD3, MCAT, MCUR1, MDH2, MDN1, METAP1D, METAP2, METTL14, METTL17, METTL6, MFN2, MGAM, MGAM2, MIDN, MIMS1, MIPEP, MIX23, MLLT1, MLLT11, MMGT1, MOGAT1, MPV17L2, MRM2, MRM3, MRPL1, MRPL10, MRPL11, MRPL12, MRPL13, MRPL14, MRPL15, MRPL16, MRPL17, MRPL18, MRPL19, MRPL2, MRPL20, MRPL21, MRPL22, MRPL23, MRPL24, MRPL27, MRPL28, MRPL3, MRPL32, MRPL33, MRPL34, MRPL35, MRPL36, MRPL37, MRPL38, MRPL39, MRPL4, MRPL41, MRPL42, MRPL43, MRPL44, MRPL45, MRPL46, MRPL47, MRPL48, MRPL49, MRPL50, MRPL51, MRPL52, MRPL53, MRPL54, MRPL55, MRPL57, MRPL9, MRPS10, MRPS11, MRPS12, MRPS14, MRPS16, MRPS17, MRPS18A, MRPS18B, MRPS2, MRPS21, MRPS22, MRPS23, MRPS24, MRPS25, MRPS26, MRPS27, MRPS28, MRPS31, MRPS33, MRPS34, MRPS35, MRPS5, MRPS6, MRPS7, MRPS9, MS4A13, MS4A14, MS4A15, MS4A2, MS4A7, MSANTD2, MSL1, MSRB2, MTERF3, MTERF4, MTFMT, MTG1, MTG2, MTIF2, MTIF3, MTO1, MTPAP, MTPN, MTRF1, MTRF1L, MUC17, MUS81, MVK, NAMPT, NARS1, NARS2, NAT10, NCLN, NDRG3, NDUFA1, NDUFA10, NDUFA2, NDUFA3, NDUFA6, NDUFA8, NDUFAB1, NDUFAF1, NDUFAF3, NDUFAF4, NDUFAF5, NDUFAF6, NDUFAF7, NDUFAF8, NDUFB10, NDUFB11, NDUFB2, NDUFB3, NDUFB4, NDUFB5, NDUFB6, NDUFB7, NDUFB8, NDUFB9, NDUFC1, NDUFS1, NDUFS2, NDUFS3, NDUFS5, NDUFS7, NDUFS8, NDUFV1, NDUFV2, NELFA, NELFB, NELFCD, NEMF, NFS1, NFU1, NFX1, NGDN, NGRN, NIFK, NIP7, NLE1, NMD3, NOC3L, NOC4L, NOL11, NOL12, NOL7, NOL9, NOLC1, NOP14, NOP16, NOP56, NOP58, NPBWR1, NPRL2, NR2F2, NSUN3, NSUN4, NUBP1, NUBP2, NUBPL, NUCLEOLIN, NUDT21, NUS1, NVL, NYX, OAZ1, OGDH, OGFRL1, OMP, OOEP, OOSP3, OPA1, OSGEP, OTUD6B, OXA1L, PAK1IP1, PAM16, PANK3, PARS2, PATL1, PBX2, PCNX3, PCP2, PDAP1, PDE12, PDE4DIP, PDLIM2, PDSS1, PDSS2, PELP1, PES1, PET117, PEX1, PFAS, PGS1, PHB1, PIH1D1, PIN1, PINX1, PISD, PITPNM1, PITRM1, PKLR, PLEK, PMPCA, PMPCB, PNPT1, POLDIP2, POLG, POLR1B, POLR1C, POLR3A, POLR3B, POLR3C, POLR3D, POLR3E, POLR3F, POLR3H, POLR3K, POLRMT, POP1, POP5, POP7, PPAT, PPCS, PPP1R35, PQBP1, PRDM10, PRDM7, PRDX3, PRELID3B, PRKAA1, PROM1, PRORP, PTCD3, PTPMT1, PUS3, PWP1, PWP2, QRSL1, QTRT1, QTRT2, RAB10, RAB1B, RABIF, RARS2, RBFA, RBM14, RBM17, RBM28, RBM4, RBPJ, RCC1L, RCL1, RCOR2, REXO2, RFK, RGL3, RIOX1, RIPPLY2, RMND1, RMP64, ROMO1, RPL11, RPL13, RPL14, RPL21, RPL23, RPL23A, RPL3, RPL31, RPL32, RPL37, RPL37A, RPL4, RPL7, RPL8, RPL9, RPLP0, RPN1, RPP14, RPP21, RPP30, RPP38, RPP40, RPS18, RPS21, RPS28, RPS5, RPSA, RPUSD3, RPUSD4, RRP15, RRS1, RSL1D1, RSRC2, RTBDN, RTCB, RTN4IP1, S100A12, S100A2, S100A8, SAMM50, SARS2, SBDS, SCAF1, SCGB1D1, SCO1, SCO2, SDHA, SDHAF4, SDHC, SEC61G, SEMA6C, SERPIND1, SETD2, SFSWAP, SIK3, SLC25A1, SLC25A22, SLC25A26, SLC26A3, SLC30A9, SLC31A1, SLC35F2, SLC5A3, SLIRP, SMARCA5, SMG5, SMG6, SMG7, SMS, SND1, SP140L, SPCS3, SPDYE3, SPOP, SPOUT1, SRP14, SRP72, SRP9, SRPRA, SRPRB, SRRD, SRSF11, SS18L2, SSB, SSBP1, STAM, STAT5B, STEAP4, STK11, STK35, STRIT1, STX10, SUGT1, SUPV3L1, TAC1, TAF1C, TAF3, TAMM41, TARS2, TAS2R7, TBL3, TECPR1, TEFM, TFAM, TFB1M, TFB2M, THAP11, THAP12, THAP4, THAP7, THG1L, TIMCC, TIMM10, TIMM13, TIMM23, TIMM50, TIMM8A, TIMMDC1, TIPARP, TMA16, TMEM140, TMEM178B, TMEM207, TMEM254, TMEM41B, TMX2, TNFRSF19, TOMM20, TOMM22, TOMM40, TOP1, TP53RK, TPRKB, TPST1, TPT1, TRAPPC5, TRDMT1, TRIAP1, TRIM50, TRIQK, TRIR, TRMT10C, TRMT112, TRMT2A, TRMT5, TRNAU1AP, TRNT1, TSC2, TSEN2, TSEN34, TSEN54, TSFM, TSLIG1, TSPAN33, TSR1, TSR2, TTF1, TUFM, TWNK, UBA52, UBAP2, UBAP2L, UBR2, UBTF, UCHL5, UFL1, UFM1, UPF1, UPF2, UQCR10, UQCRB, UQCRC1, UQCRC2, URB1, URGCP, UROD, UROS, USP36, USP5, UTP15, UTP20, UTP23, UTP25, UTP4, VARS1, VARS2, VCPIP1, VMP1, VPS26A, VPS29, VPS35, WARS2, WASHC3, WDHD1, WDR12, WDR18, WDR3, WDR55, WDR74, WDR75, WDR77, WNT16, WTAP, XPNPEP3, XRCC5, XRCC6, XRN1, YAE1, YARS1, YARS2, YBEY, YRDC, YY1, ZBTB11, ZBTB17, ZBTB3, ZBTB7B, ZBTB7C, ZC3H13, ZC3H15, ZC3H4, ZCCHC3, ZFP36L2, ZFR, ZKSCAN1, ZMYND8, ZNF479, ZNF622, ZNF687, ZNF706, ZNHIT3, ZNHIT6, ZPR1, ZRSR2
